Paper: PMC12102279
Gene lists read by software from the paper's tables and supplementary files (Rummagene). Names were converted to human gene symbols, whatever the organism studied; row order is not kept.

Column: 42003_2025_Article_8121.nxml-Table_4-Gene_name
Genes (27): ROBO3 LIPG FERMT1 MRPS28 KCNJ10 EFCAB9 PAPLN NCK2 VSIG10 WWP1 RASL11A ZNF570 FNDC7 DST FOXO3 SPATA2L SYT1 KIAA0040 CD44 LPCAT3 CNGA1 PTDSS2 B4GALNT4 MOCS1 GATA5 TBC1D4 ADAMTSL4
